Paper: PMC11180883
Source: Rummagene, which extracts columns of genes from supplementary tables. Genes are given as human symbols even where the study used another organism, and not in the table's order.

Column: fpubh-12-1394023.nxml-Table_3-Unnamed_0
Genes (6): CCL27, CD40, IL17A, IL5, IL6, KITLG
